Paper: PMC7642344
Gene lists read by software from the paper's tables and supplementary files (Rummagene). Names were converted to human gene symbols, whatever the organism studied; row order is not kept.

Column: 41467_2020_Article_19265.nxml--Gene_nearest_gene_s
Caption: 10−4, 17 SNPs had a statistically significant and directionally consistent association with ND (Table **2**)  Single nucleotide polymorphisms (SNPs) identified as genome-wide significant for cigarettes per day (CPD) by the GWAS and Sequencing Consortium of Alcohol and Nicotine use (GSCAN) consortium and associated with nicotine dependence (ND) in the Nicotine Dependence GenOmics (iNDiGO) consortiumDRD2 / TMPRSS5C16orf97CHRNB2CHRNA3PSMA4 / CHRNA5HYKKADAMTS7CHRNA4DBHPSMA4FAM163B / DBHCHRNB3CYP2A6NOL4L
Genes (10): CYP2A6, PSMA4, CHRNA4, CHRNA3, HYKK, ADAMTS7, CHRNB3, CHRNB2, DBH, NOL4L
